Paper: PMC12674675
Gene lists read by software from the paper's tables and supplementary files (Rummagene). Names were converted to human gene symbols, whatever the organism studied; row order is not kept.

Column: nihms-2125594.nxml-Table_6-Upregulated_Genes_Associated_with_Lung_Cancer_Proliferation_in_AG12211_Compared_to_HTB-172
Genes (8): BAK1 ENO1 FOXO3 FZD9 GAPDH PIK3R1 TP53 TUSC1

Column: nihms-2125594.nxml-Table_8-Upregulated_Genes_Associated_with_Lung_Cancer_Apoptosis_in_AG12211_Compared_to_HTB-172
Genes (8): ATP1A1 BAK1 COX6B1 FOXO3 RRM2 SNRPE TP53 YBX1
